Gene lists read by software from the paper's tables and supplementary files (Rummagene). Names were converted to human gene symbols, whatever the organism studied; row order is not kept.

Genes (5): C4B, TPT1, FUT1, CD44, AQP1
Column: membranes-08-00109.nxml--Parameter

Paper: PMC6315792
